Paper: PMC8253315
Source: Rummagene, which extracts columns of genes from supplementary tables. Genes are given as human symbols even where the study used another organism, and not in the table's order.

Column: JMSS-11-79.nxml--Features
Caption: Features include F1, F2, F3, F4, F5, F6, and F7; **Table 1**  Tests of normality of the featuresStatisticF1F2F3F4F5F6F7
Genes (5): F7, F5, F3, ATP5PF, F2
